Paper: PMC6348333
Source: Rummagene, which extracts columns of genes from supplementary tables. Genes are given as human symbols even where the study used another organism, and not in the table's order.

Column: fonc-08-00675.nxml--Gene_name
Caption: GenomeStudio software (Illumina). For normalization between samples, the quantile method in R software version **2**  Hypermethylated and Hypomethylated genes in melanoma compared to melanocyteKRTCAP3PAX3HSPB6COMTAGAP2ZNF490DNAJA4UCNTTC22BMP4CTBP1FAT3TDRG1SDPRAJAP1GRIK2S100A4GIMAP5GPR31MIR548A2NPM2
Genes (19): AGAP2, AJAP1, BMP4, CAVIN2, COMT, CTBP1, DNAJA4, FAT3, GIMAP5, GPR31, GRIK2, HSPB6, KRTCAP3, NPM2, PAX3, S100A4, TTC22, UCN, ZNF490
